Paper: PMC4053838
Source: Rummagene, which extracts columns of genes from supplementary tables. Genes are given as human symbols even where the study used another organism, and not in the table's order.

Column: gb-2013-14-3-r26-S3.XLSX-Sheet1-Wikigene_Name
Caption: [29] revealed hundreds of genes differentially expressed between males and females in both tissues (**3**)  Additional file 3Table S1b. Dimorphically expressed Ensembl annotated genes in the E4.5 gonads  Click here for file
Genes (164): ACAA2, ADAD1, ADAMTS19, AKR1B10, ALDH7A1, AMACR, AMH, ANKRA2, AP3B1, APCDD1L, ARB2A, ARHGEF3, ARK2C, ARSK, B4GALT1, BRIX1, C1QC, C7, CALHM3, CCDC112, CCNH, CD9, CDC14B, CENPH, CENPK, CEP120, CETN3, CFC1B, CHD1, CHSY3, CKMT1A, CPA6, CWC27, DCAF10, DIMT1, DIRAS2, DMRT1, DNAJC21, DTWD2, ELP1, EMB, ERCC8, FAM168A, FAM174A, FANCC, FANCG, FBXO4, FOCAD, FOXL2, FRMD3, FXN, GABRA4, GABRA5, GFM2, GNE, GRAMD2B, GRIA2, GRM8, GRPR, GTSF1, HAUS1, HDHD2, HEMGN, HHIPL1, HNRNPK, HSD17B4, HSPA2, IFNL3, INHA, ITGB8, KCMF1, KCND3, KIF24, LINGO2, LMAN1, LUM, MAMDC2, MATN3, MELK, MOSPD2, MRPL50, MTAP, NAA35, NCBP1, NDUFAF2, NFIB, NIPBL, NIPSNAP3A, NNT, NREP, NUDT12, NUDT2, NUP155, PELO, PGAP4, PHAX, PIAS2, PIGG, PIK3AP1, PIP5K1B, PJA2, PLAA, PLIN2, PLPP1, POC5, PPIP5K2, PPM1H, PPWD1, PTGER4, RAD23B, RASA1, RGSL1, RIOK2, RMI1, RNF20, SERINC5, SIM1, SKIC3, SLC16A7, SLC18A3, SLC30A5, SLF1, SMAD2, SNCAIP, SNX24, SOX2, SPTLC1, SREK1IP1, SRFBP1, SRP19, SSBP2, ST3GAL3, STARD4, STK31, SYNDIG1L, TAGLN3, TARS1, TBCA, TLE4, TMEM175, TMOD1, TOX3, TPGS2, TSTD2, TTC33, TUBA3E, TUSC1, TUT7, UBAP2, UBQLN1, UTP15, VCAM1, VGLL2, VIP, VSTM2A, WDR36, WDR70, YTHDC2, ZCCHC9, ZFAND5, ZNF367, ZNF532, ZNF608, ZNG1A

Column: gb-2013-14-3-r26-S5.XLSX-Sheet1-Symbol
Caption: differentiation. A list was compiled of 117 genes previously linked tovertebrategonadogenesis (see Additional file **5**)  Additional file 5Table S2. Genes previously implicated in sexual reproduction or gonadogenesis in a variety of models  Click here for file
Genes (114): ACVR1, ACVR2A, ACVR2B, ADAMTS12, ADAMTSL1, AMH, AQP1, AR, ATRX, BARX1, BMP15, BMP2, BMP3, BMP4, BMP5, BMP7, BMPR1A, BMPR1B, BMPR2, CBLN4, CBX2, CFC1, CITED2, CLDN11, CYP11A1, CYP17A1, CYP19A1, DAZL, DDX4, DMRT1, DMRT3, EEF1A1, EGFR, EGR1, EMB, EMX2, ESR1, ESR2, F2R, FANCG, FGF10, FGF18, FGF9, FOXL2, FOXO1, FOXO3, FOXO4, FRZB, FSHB, FSHR, FST, FSTL1, GAL, GATA2, GATA4, GATA5, GATA6, GDF2, GDF9, GDNF, GHR, GJA1, GJB1, GNRH1, GREM1, HOXA7, HOXA9, HSBP1, HSD17B4, HSD3B1, HSPA1A, IFT74, IGF1, IGF2, IGF2R, IGFBP1, INHA, INHBA, JAK1, KIT, LHCGR, LHX9, MAP3K4, NGF, NOG, NOTCH1, NR0B1, NR5A1, NR5A2, NSD2, NTF3, PAX2, PAX5, PDGFRA, PGR, PITX2, PTCH1, RNH1, RSPO1, SLIT1, SMAD1, SMAD6, SMAD7, SOX9, SST, STAR, TGFBR1, TGFBR2, TGFBR3, TIMP3, TSKU, VNN1, WNT4, WT1

Column: gb-2013-14-3-r26-S2.XLSX-Sheet1-Wikigene_Name
Caption: Our annotation-based differential expression analysis [**2**]  Additional file 2Table S1a. Dimorphically expressed Ensembl annotated genes in the Blastoderm  Click here for file
Genes (180): ACAA2, ADAMTS10, ADAMTS19, AGGF1, ALDH7A1, AMACR, ANKRA2, ANXA1, AP3B1, ARB2A, ARSK, ATG10, B4GALT1, BRIX1, C9orf72, CAPSL, CCDC112, CCNH, CDC14B, CENPH, CENPK, CEP120, CETN3, CFC1B, CHD1, CIMIP4, CISH, COL3A1, COLEC11, COMMD10, CRYAB, CTSV, CWC27, DCAF10, DHFR, DIMT1, DIRAS2, DMRT1, DPM2, DTWD2, EFEMP1, EFNA5, EGF, ELP1, EMB, ERCC8, FANCC, FANCG, FBXL22, FHIT, FOCAD, G6PC2, GFM2, GNE, GOLM1, GPBP1, GPR183, GPR34, GRAMD2B, GRIN3A, HACD4, HAUS1, HDHD2, HINT1, HNRNPK, HOXC10, HSD17B4, IL1R2, KANK1, KCMF1, KIF24, KIF27, LARS2, LINGO3, LIPH, LIX1, LMAN1, LRRN3, LRRTM1, LRRTM4, LSAMP, LYRM7, MBLAC2, MELK, MRPS27, MTAP, MTMR12, NAA35, NARS1, NCBP1, NDUFS4, NIPBL, NIPSNAP3A, NREP, NSA2, NUDT12, NUDT2, NUP155, OAF, OLFM3, OXCT1, PANX3, PARP8, PDE8B, PELO, PGGT1B, PHAX, PIAS2, PIGG, PIP5K1B, PLAA, PLIN2, PLPP1, POC5, POLK, PPWD1, PRDM6, PSAT1, PTCD2, PTGR1, PUM3, RAB17, RAD1, RAD23B, RASA1, RASGRP3, RCL1, RGMB, RIOK2, RMI1, RNF20, ROR2, RPS6, SEMA6A, SERPINF1, SKIC3, SLC1A3, SLC27A6, SLC30A5, SLC49A3, SLC6A19, SLF1, SMAD2, SNCAIP, SNX2, SNX24, SPTLC1, SREK1IP1, SRFBP1, SRP19, SSBP2, STARD4, SYK, SYNPR, TARS1, TBCA, TEK, TJP2, TLE1, TMEM167A, TMEM171, TMEM175, TMEM38B, TNFAIP2, TPGS2, TTC33, TXNL1, UBAP2, UROC1, UTP15, VSTM2A, WDR36, WDR70, YTHDC2, ZCCHC9, ZFAND5, ZNF367, ZNF532, ZNF608, ZNG1A

Column: gb-2013-14-3-r26-S4.XLS-DDE-DET_csv-Gene_Symbol
Caption: RNA-seq analysis of embryonic chicken blastoderms and embryonic day **4**  Additional file 4Table S1c. Two tests for dimorphic expression  Click here for file
Genes (199): ACAA2, ADAD1, ADAMTS10, ADAMTS19, ALDH7A1, AMH, ANXA1, AP3B1, APCDD1L, ARB2A, ARHGEF3, ARK2C, ARSK, ATG10, BRIX1, C1QC, C7, CAPSL, CCDC112, CENPH, CENPK, CEP120, CFC1B, CHD1, CHSY3, CIMIP4, CISH, CKMT1A, COL3A1, COLEC11, CPA6, CRYAB, CTSV, CWC27, DHFR, DIMT1, DIRAS2, DMRT1, DNAJC21, DTWD2, EFEMP1, EGF, ELP1, EMB, ERCC8, FAM168A, FAM174A, FBXO4, FHIT, FOXL2, FRMD3, FXN, G6PC2, GABRA4, GABRA5, GFM2, GNE, GOLM1, GPR183, GPR34, GRAMD2B, GRIA2, GRIN3A, GRM8, GTSF1, HAUS1, HDHD2, HEMGN, HHIPL1, HNRNPK, HOXC10, HSD17B4, HSPA2, INHA, ITGB8, KCMF1, KCND3, KIF27, LARS2, LINGO2, LINGO3, LIPH, LIX1, LMAN1, LRRN3, LRRTM1, LRRTM4, LSAMP, LUM, MAMDC2, MATN3, MBLAC2, MELK, MOSPD2, MRPS27, MTAP, MTMR12, NARS1, NCBP1, NDUFAF2, NDUFS4, NFIB, NIPBL, NIPSNAP3A, NNT, NREP, NSA2, NUDT12, NUDT2, NUP155, OAF, OLFM3, OXCT1, PARP8, PDE8B, PELO, PGGT1B, PHAX, PIAS2, PIGG, PIK3AP1, PIP5K1B, PJA2, PLAA, PLIN2, PLPP1, POLK, PPM1H, PPWD1, PRDM6, PSAT1, PTCD2, PTGER4, PUM3, RAB17, RAD1, RCL1, RGMB, RIOK2, RMI1, RNF20, ROR2, SEMA6A, SERINC5, SERPINF1, SIM1, SKIC3, SLC16A7, SLC18A3, SLC1A3, SLC30A5, SLC49A3, SLC6A19, SLF1, SMAD2, SNCAIP, SNX2, SOX2, SREK1IP1, SRFBP1, SRP19, SSBP2, ST3GAL3, STARD4, STK31, SYK, SYNDIG1L, TAGLN3, TARS1, TBCA, TEK, TJP2, TLE1, TLE4, TMEM171, TMEM175, TMEM38B, TMOD1, TNFAIP2, TOX3, TPGS2, TSTD2, TTC33, TUBA3E, TUSC1, TXNL1, UBAP2, UBQLN1, UROC1, UTP15, VCAM1, VGLL2, VIP, VSTM2A, WDR36, WDR70, ZFAND5, ZNF608, ZNG1A
